Paper: PMC7024687
Source: Rummagene, which extracts columns of genes from supplementary tables. Genes are given as human symbols even where the study used another organism, and not in the table's order.

Column: 40169_2020_Article_258.nxml--Gene_Symbol
Caption: and shared domain with only 2 genes (RXRA and RXRB) as listed in Fig. **1**  Genes co-expressed and sharing a domain with PPARGRXRASAT1PTGER2ACAA1NCOA6RXRBAQP7UGT1A10NCOA4GK2CHD7SETDB1CD83SLC27A1LIPASLC27A4SCD5DBIFABP4NCOA1
Genes (20): FABP4 SAT1 DBI CHD7 RXRA NCOA6 PTGER2 GK2 SLC27A4 SETDB1 NCOA1 SLC27A1 UGT1A10 LIPA NCOA4 RXRB AQP7 CD83 SCD5 ACAA1
